Source: Rummagene, which extracts columns of genes from supplementary tables. Genes are given as human symbols even where the study used another organism, and not in the table's order.

Genes (21): CBS, CHRD, ESR1, FGF10, FGF2, FGF3, FGF7, FGFR1, FGFR2, FGFR3, IRF6, MSX1, MTHFR, MTR, MTRR, NECTIN1, SATB2, SUMO1, TBX1, TGFA, TGFB3
Column: v1.xml-Table_1-Gene

Paper: PMC4098838
